Paper: PMC8080107
Source: Rummagene, which extracts columns of genes from supplementary tables. Genes are given as human symbols even where the study used another organism, and not in the table's order.

Column: main.nxml--Diabetic_state
Caption: the disease and its progression. Thus, iPSCs have been reprogrammed from patients with T1D, T**2**  Summary of studies investigating known diabetes variants for T1D, T2D, and MDSUR1WFS1HNF1APDX1ZnT8INSGATA6GLIS3HNF4A–
Genes (5): CEL HNF4A HNF1A GCK HNF1B

Column: main.nxml--Variant_of_interest
Genes (8): PDX1 GATA6 WFS1 ABCC8 GLIS3 INS HNF4A HNF1A
